Paper: PMC11700395
Gene lists read by software from the paper's tables and supplementary files (Rummagene). Names were converted to human gene symbols, whatever the organism studied; row order is not kept.

Column: sj-xlsx-2-bbi-10.1177_11779322241301507.xlsx-MYC_TARGETS-genes
Genes (103): ABCE1, AIMP2, AP3S1, APEX1, BUB3, C1QBP, CAD, CCNA2, CCT2, CDC20, CDC45, CDK2, CDK4, CLNS1A, COX5A, CSTF2, CTPS1, CUL1, DDX18, DDX21, DEK, DUT, EIF2S2, EIF3B, EIF3J, ETF1, FBL, GNL3, GOT2, HDDC2, HDGF, HNRNPC, HNRNPD, HNRNPU, HPRT1, HSPE1, IMPDH2, LDHA, LSM2, LSM7, MAD2L1, MCM2, MCM4, MCM5, MCM6, MCM7, MRPL23, MRPS18B, MYC, NAP1L1, NCBP1, NHP2, NOP16, NOP56, NPM1, ODC1, ORC2, PA2G4, PABPC4, PCNA, PGK1, PHB2, POLD2, POLE3, PPIA, PPM1G, PRDX4, PRPS2, PSMC4, PSMD3, PSMD7, PSMD8, RANBP1, RRM1, RSL1D1, RUVBL2, SERBP1, SF3B3, SMARCC1, SNRPA, SNRPA1, SNRPB2, SNRPD1, SRM, SRPK1, SRSF1, SRSF2, SSB, SSBP1, SYNCRIP, TCP1, TFDP1, TRA2B, TYMS, U2AF1, UBA2, UBE2E1, UBE2L3, USP1, VBP1, VDAC3, XPOT, YWHAQ

Column: sj-xlsx-2-bbi-10.1177_11779322241301507.xlsx-G2M_CHECKPOINT-genes
Genes (119): ATF5, ATRX, AURKA, AURKB, BARD1, BIRC5, BUB1, CBX1, CCNA2, CCND1, CCNF, CDC20, CDC25A, CDC25B, CDC27, CDC45, CDC6, CDC7, CDK1, CDK4, CDKN1B, CDKN2C, CDKN3, CENPE, CENPF, CHAF1A, CHEK1, CHMP1A, CKS2, CTCF, CUL1, CUL4A, CUL5, DBF4, DDX39A, DKC1, DMD, DTYMK, ESPL1, EXO1, EZH2, FBXO5, GINS2, HIRA, HMGA1, HNRNPD, HNRNPU, HUS1, ILF3, INCENP, KIF11, KIF15, KIF22, KIF23, KIF2C, KIF4A, KIF5B, LMNB1, MAD2L1, MAPK14, MCM2, MCM3, MCM5, MCM6, MEIS1, MKI67, MT2A, MYBL2, MYC, NASP, NDC80, NEK2, NOTCH2, NUMA1, NUSAP1, ODC1, ODF2, ORC5, ORC6, PBK, PLK4, POLA2, POLE, POLQ, PRC1, PRIM2, PRP4K, RACGAP1, RAD54L, RASAL2, RBL1, RPA2, SAP30, SFPQ, SLC12A2, SLC7A1, SLC7A5, SMARCC1, SMC1A, SMC2, SMC4, SNRPD1, SRSF1, SRSF10, SRSF2, STAG1, STIL, STMN1, SYNCRIP, TFDP1, TMPO, TOP1, TOP2A, TPX2, TRA2B, TTK, UBE2C, UPF1, WRN

Column: sj-xlsx-2-bbi-10.1177_11779322241301507.xlsx-E2F_TARGETS-genes
Genes (121): ASF1A, ASF1B, ATAD2, AURKB, BARD1, BIRC5, BRCA1, CCNE1, CDC20, CDC25A, CDCA8, CDK1, CDK4, CDKN1B, CDKN2C, CDKN3, CENPE, CENPM, CHEK1, CIT, CKS2, CTCF, CTPS1, DCK, DCTPP1, DDX39A, DEK, DLGAP5, DNMT1, DSCC1, DUT, E2F8, EED, ESPL1, EXOSC8, EZH2, GINS1, GINS4, HMGA1, HMGB2, HUS1, ILF3, IPO7, KIF22, KIF2C, KIF4A, LIG1, LMNB1, LUC7L3, LYAR, MAD2L1, MCM2, MCM3, MCM4, MCM5, MCM7, MELK, MKI67, MMS22L, MSH2, MTHFD2, MYBL2, MYC, NAP1L1, NASP, NOP56, NUP153, ORC2, ORC6, PA2G4, PAICS, PCNA, PLK4, PNN, POLA2, POLD1, POLD2, POLD3, POLE, POLE4, POP7, PPM1D, PRDX4, PRIM2, PSMC3IP, RACGAP1, RAD51AP1, RAD51C, RANBP1, RBBP7, RFC1, RFC2, RFC3, RNASEH2A, RRM2, SHMT1, SLBP, SMC1A, SMC6, SPC24, SPC25, SRSF1, SRSF2, SSRP1, STAG1, STMN1, SYNCRIP, TFRC, TIMELESS, TIPIN, TK1, TMPO, TOP2A, TRA2B, TRIP13, TUBB, TUBG1, UBE2T, UBR7, USP1, WEE1

Column: sj-xlsx-2-bbi-10.1177_11779322241301507.xlsx-P53_PATHWAY-genes
Genes (88): ABAT, AEN, ANKRA2, APP, BAX, BLCAP, CCND2, CCNG1, CCP110, CD81, CDH13, CDKN2A, CSRNP2, CTSF, CYFIP2, DCXR, DDB2, DDIT3, DDIT4, EI24, EPHA2, EPHX1, EPS8L2, ERCC5, F2R, FAS, FBXW7, FDXR, FGF13, FOS, FUCA1, GADD45A, IER3, IER5, IFI30, IL1A, INHBB, IP6K2, ITGB4, JAG2, KLF4, LDHB, LIF, MDM2, MKNK2, NINJ1, NUDT15, PDGFA, PERP, PHLDA3, PITPNC1, PLK3, PRKAB1, PROCR, RAD9A, RALGDS, RAP2B, RB1, RCHY1, RETSAT, RGS16, RPS27L, S100A10, SAT1, SDC1, SEC61A1, SERTAD3, SESN1, SFN, SLC35D1, SLC3A2, SLC7A11, SPHK1, STOM, TGFB1, TM4SF1, TM7SF3, TNFSF9, TNNI1, TOB1, TPD52L1, TPRKB, TRIAP1, UPP1, VDR, WWP1, XPC, ZMAT3

Column: sj-xlsx-2-bbi-10.1177_11779322241301507.xlsx-EPITHELIAL_MESENCHYMAL-genes
Genes (95): ACTA2, BDNF, CADM1, CALD1, CALU, CAP2, CD44, COL16A1, COL4A1, COL4A2, COL5A2, COL7A1, CRLF1, CXCL1, DCN, DKK1, DPYSL3, DST, EFEMP2, EMP3, FAP, FAS, FBLN5, FBN1, FERMT2, FGF2, FSTL1, FUCA1, FZD8, GADD45A, GADD45B, GAS1, GEM, GJA1, GLIPR1, GREM1, HTRA1, ID2, IGFBP2, IGFBP4, ITGA2, ITGAV, ITGB5, LAMA1, LAMC1, LOXL1, MEST, MGP, MMP1, MMP14, MMP3, MSX1, MYL9, NNMT, NT5E, OXTR, PCOLCE2, PDLIM4, PFN2, PLAUR, PLOD1, PLOD2, PLOD3, PMEPA1, PMP22, POSTN, PPIB, PTX3, PVR, SAT1, SCG2, SDC1, SDC4, SERPINE1, SERPINE2, SERPINH1, SFRP1, SGCD, SLC6A8, SLIT2, SLIT3, SNAI2, SNTB1, SPARC, TAGLN, TGFB1, TGFBR3, THBS1, TIMP1, TIMP3, TNFAIP3, TNFRSF12A, TPM1, TPM2, VIM

Column: sj-xlsx-2-bbi-10.1177_11779322241301507.xlsx-UV_RESPONSE_DN-genes
Genes (73): ADD3, ADORA2B, AKT3, AMPH, ANXA2, ANXA4, APBB2, ARHGEF9, ATP2B1, ATXN1, BDNF, BHLHE40, BMPR1A, CACNA1A, CAP2, CDC42BPA, CELF2, COL5A2, DBP, DLC1, EFEMP1, ERBB2, F3, FBLN5, FHL2, GJA1, ICA1, ID1, IGFBP5, INPP4B, INSIG1, IRS1, KCNMA1, LAMC1, LDLR, LPAR1, LTBP1, MAP1B, MAPK14, MET, MGLL, MGMT, MIOS, MRPS31, MT1E, NFIB, NIPBL, NR1D2, NR3C1, NRP1, PHF3, PIK3CD, PLCB4, PMP22, PPARG, PRKAR2B, PRKCA, PTGFR, RBPMS, SDC2, SERPINE1, SFMBT1, SLC67A1, SLC7A1, SMAD3, SNAI2, SPOP, SRI, SYNE1, TGFBR2, TGFBR3, TJP1, VLDLR
